Paper: PMC7938889
Source: Rummagene, which extracts columns of genes from supplementary tables. Genes are given as human symbols even where the study used another organism, and not in the table's order.

Column: mmc3.xlsx-eBMD-GENE_SYMBOL
Caption: showed that 22 osteomorph genes cause monogenic skeletal dysplasia (1.5-fold enrichment, p = 0.03) (**Table S3**)  Table S3. Genes that define osteomorphs and their enrichment in skeletal dysplasias and association with eBMD, related to Figure 7
Genes (516): PRDX3, CALHM6, AXL, ACE, CLIC4, EIF3B, RNF7, CHAF1B, PTDSS2, RRM1, FCN3, ARSB, ABCA1, CCR3, RNASE4, EPRS1, MT1X, SUCLG2, SREBF1, RUVBL1, METAP2, SLC43A1, CALR, CTSS, HS6ST1, PRKCH, GYPA, RPS18, IDH3A, CYRIA, RPL19, ARHGEF12, SLC25A4, SPTA1, LGMN, SLC4A1, GCLC, CD74, CLEC4A, C1QB, CD81, RPL8, TSPAN3, P2RY13, TREM2, MAPK9, ITM2C, ZFPM1, SNRNP200, SIGLEC1, PRDX1, PLA2G15, MPO, MS4A7, MYO1E, MRPL2, TCP1, LPL, IGFBP4, PPARG, MMUT, CPQ, PEA15, GNL3, PRSS57, GPR137B, CCNB1, THUMPD3, ELANE, FILIP1L, FBXO7, PRXL2A, TRAF1, EPOR, PTP4A3, DDB1, CD68, CD19, RPS19, CA2, CXCL16, ABCB8, STAB1, DDX1, DNAJB2, DUSP2, DSE, RHCE, BPGM, CTSZ, SRSF3, FCHO1, TBXAS1, DAGLB, LSG1, VOPP1, ACP2, IDH2, TMEM176A, GFM1, MYO7A, HSP90AB1, SDHA, ITGA9, CKB, AKR1B1, ACP1, WASHC5, EIF3C, BZW2, VKORC1, CREG1, AK3, HLA-DQB2, TSC2, SLC25A1, AGA, PPP1R10, BSG, AGPAT3, TUBB2A, HADH, TMEM129, IL21R, HFE, ABCC3, ATP13A2, MYBBP1A, KIAA0232, IKBKE, SLC16A1, IARS2, EIF2S1, HDAC2, MAFB, LGALS3BP, CTSO, TARS2, RELB, GNS, GLUL, PITRM1, OXNAD1, CTSA, EEF1G, ATAD3B, COPB2, KPNA3, NSMAF, MYO9A, ODC1, IFT140, HLA-DQA1, MYO10, ATP5F1A, NUP93, RACK1, CCNB2, ULK2, ITGB5, HPGDS, CADM1, SNX5, BLVRB, RASGEF1B, FAM3C, MIF, HES1, CD79A, PP2D1, FECH, MIMS2, MT1G, WDR43, GTF2A1, BCL2A1, TFRC, TRAP1, CTSB, ADSL, AP1B1, UROD, GLRX5, RGS1, CD83, HSPA9, SAV1, PDIA4, PC, SLC7A5, PRXL2B, TPM1, BLNK, CBR1, MGST3, SCPEP1, IFRD2, HMOX1, SLC40A1, POLR2M, TSPAN33, CNIH1, CLCN3, RNF139, DGUOK, NKG7, HSPA1B, CLN8, RNF187, IVNS1ABP, PHGDH, TREML4, CYTH3, FABP5, CNDP2, APOBEC3H, GDF15, PPP1R15A, FCRLA, NOC2L, PSMG1, CLEC10A, HBA2, JUN, SLC14A1, NXPE2, SERPINB6, DDX56, SLC48A1, TUBB4B, PLA2G2D, GAA, FUBP1, LEPROT, MT2A, CD79B, TSPAN31, BANK1, RANBP10, LIPA, PML, PES1, CD4, FBXO30, CD302, OSGEP, RPL14, TPP1, PLXNB2, GOLPH3L, DNASE2, PLAAT3, SELENOW, PLBD2, TFDP2, NAA15, TARS1, DDOST, MATK, ALG1, DOLPP1, CPOX, RAD23A, GFI1B, UBAC1, SLC25A39, PCYT2, GBP6, RPL13, TRIM10, PSMD1, QDPR, EIF3I, EPB41L3, RHAG, ABLIM1, MT1HL1, ARL5A, CDK4, PRNP, ATAD3A, IPO7, FIGNL1, WWP1, NR1H3, SUMO4, IRF3, DNMT3A, SLAMF8, GSTO1, AARS1, ICAM1, CYB5R3, CAT, RALGDS, SNX22, CLDN25, NSUN2, ACOT13, HBA1, ID2, PIGQ, APOE, MCM2, ATAD3C, TUBB, C1QC, ALAD, STEAP4, PLTP, C3AR1, TF, ATP13A1, PF4V1, CD163, ITSN1, WDR18, ABI3, CD86, DAB2, ADI1, SDC3, APLP2, ERH, DMXL1, COLGALT1, HBB, TENT5C, FBXO5, WDR89, ARRDC2, KLF1, STOM, CTSF, CTDP1, CD48, SPIC, HPGD, PCK2, HSPA1A, AKR1A1, HLA-DMB, HLA-DQB1, ERMAP, POLR3D, EVL, CD40, CDT1, ANXA4, GNA12, MRPS35, TMEM86A, TRIM59, ABCB10, GYPC, CD72, SERPINA3, GCLM, GGA2, UBR7, HBD, HLA-DRB1, COQ8A, SLC29A1, PCBP1, TMEM65, TMEM176B, EIF3L, XPO7, COMT, ARAP2, IVD, CSF1R, PF4, FRMD4B, HLA-DQA2, M6PR, HMGN1, LSM7, EIF2B1, NAA25, GIMAP6, ITGAD, CTSC, MDH1, LMO2, GALNT6, BLVRA, GALNT1, TMX2, COQ2, NDUFV1, SNCA, ZFP36L1, KGD4, ASH1L, LY75-CD302, SLAMF6, LANCL1, CD22, HACL2, GLO1, NARS1, UROS, GAS6, SPRED1, MCM6, HLTF, FCGRT, RPL3, G3BP1, GNGT2, MT1A, SLCO2B1, SLC43A3, FABP4, SESN1, CD5L, PTMA, CDC25B, SLC37A2, TRMT2A, ATP5IF1, RPL12, HLA-DMA, AIF1, TUBA1B, YWHAQ, IGF1, CANX, MMP14, FUT8, FAM234B, CALU, MRC1, RPLP0, KEL, VCAM1, KCNN4, MS4A3, GPX3, ABCD3, LYZ, APEX1, CD1D, CELA1, RAB3IL1, ATP6V0D2, TMCC2, RHD, HMGA1, CD36, SLC7A8, CD38, TSPO2, SELENOP, FCHSD2, PRTN3, HEMGN, ABHD4, ADCY3, ARL4A, SNX2, GIMAP1-GIMAP5, ABHD12, RPL5, CTSK, PLD3, ABCG2, LY9, ACP5, SKIC8, P2RX4, ARHGAP18, GLB1, CXCL12, MRPL28, CERK, ENGASE, SLC7A7, CTSE, HAGH, SLC1A5, NRP2, TARS3, PAQR9, PARK7, ALDH9A1, SLC11A2, RPN2, EPB42, FCGR1A, AFDN, TSPAN4, HLA-DRB5, GIMAP5, RGL1, LAP3, HMBS, TMED9, SLC30A5, STT3A, DHRS3, ATP5MC2, SCN3B, HLA-DOB, NFATC3, NDUFAB1, RNF123, PRDX2, PLXNA1, LMNA, SLC9A9, RBPMS, ENO3, C1QA
